Paper: PMC4350611
Gene lists read by software from the paper's tables and supplementary files (Rummagene). Names were converted to human gene symbols, whatever the organism studied; row order is not kept.

Column: 12943_2014_285_MOESM3_ESM.xls-pval_0_2-id
Genes (575): ABCC9, ABHD10, ABI2, ACADL, ACAT2, ACD, ACSF3, ACTMAP, ADA, ADAMTS4, ADI1, ADSL, AEBP1, AHI1, AHNAK, AIF1, AKAP9, ALB, ALG6, AMMECR1, ANAPC13, ANKRD28, ANKRD36, ANKRD36B, APIP, APRT, ARHGDIB, ARID1A, ARID2, ASAP1, ASS1, ATG13, ATP1B3, ATP2A3, ATP5IF1, ATP5ME, ATP5MF, ATP5MJ, ATP5PB, ATP5PO, ATP6V0E2, ATP8B4, B2M, BABAM1, BAG2, BAP1, BARD1, BAZ2B, BCL11A, BCL11B, BCO2, BEX2, BEX3, BID, BIK, BIRC5, BMP7, BRCA2, BSG, BTG1, C11orf96, C12orf75, C18orf32, C1GALT1C1, C22orf39, C4orf46, CALCOCO2, CASP2, CCDC86, CCDC90B, CCDC91, CCP110, CD1A, CD1B, CD1D, CD1E, CD3D, CD3E, CD3G, CD46, CD82, CD84, CD99, CDC40, CDCA5, CDCA7, CDCA7L, CDH4, CDK11B, CDK5RAP3, CDK6, CEBPB, CENPF, CENPM, CENPN, CEP104, CEP152, CFAP47, CFAP97, CHCHD2, CHD3, CHI3L2, CHLSN, CHMP4A, CIAO2B, CISD1, CISD2, CKAP2, CKAP4, CKLF, CLNS1A, CLSPN, CLTCL1, CMTM6, CNOT3, COA1, COMMD6, COX4I1, COX5B, COX6A1, COX6C, COX7A2, CPLX1, CPNE1, CRX, CRYZ, CSNK2A3, CTSD, CXCR3, CXCR4, CYP20A1, DBN1, DCAF16, DDIAS, DDT, DDX11, DDX18, DDX21, DDX56, DFFA, DFFB, DHCR24, DHFR, DHTKD1, DIP2A, DIPK2B, DMAC1, DNAJC25-GNG10, DNMT1, DNPH1, DNTTIP2, DPP7, DTX3L, DTYMK, DUT, DUXA, DYNC2I2, DYRK3, E2F2, EBNA1BP2, EBP, ECHDC1, EID1, ELAPOR1, ELOVL4, EML2, ENAH, ENOPH1, ENOSF1, EP300, EPCIP, ETV4, EXO5, F13A1, FABP5, FAM107B, FAM111A, FAM162A, FAM177A1, FAM227A, FASTKD5, FAT1, FBXO41, FDFT1, FDPS, FGF11, FGL1, FN1, FPGS, GADD45GIP1, GATA3, GATD1, GATD3, GDPD1, GIMAP4, GINS2, GJC1, GLO1, GLUL, GNAL, GRAMD1B, GRIA3, GRK3, GRPEL1, GSDMD, GSTK1, GSTO1, GSTP1, GTF3A, GTF3C6, GUK1, GYPC, H1-3, H2AC13, H4C3, HADH, HAUS6, HAUS7, HECTD1, HIGD1A, HILPDA, HIRIP3, HJURP, HLA-A, HLA-E, HMCES, HMGB2, HMGCS1, HNRNPA3, HNRNPAB, HNRNPM, HSBP1, HSD17B7, HSPA2, HSPH1, HTATSF1, IAH1, IDI1, IFI16, IFNLR1, IFT122, IKZF2, IL2RG, IL32, INO80D, INSIG1, INTS15, INTS6, IPO4, IQCB1, IRF2BPL, ISG20L2, ITGAE, ITM2A, JTB, KIF3A, KLF13, KLF3, KLHL8, KNOP1, KRT2, KRTAP3-3, KXD1, L3MBTL2, LAIR1, LAT, LCK, LDHB, LDLR, LEF1, LETM1, LGALS3BP, LMNB1, LMO4, LPCAT1, LRRC58, LSS, LYAR, LYPLAL1, LYST, MACROH2A1, MAD2L1BP, MAP1A, MAX, MBD3, MCM10, MCMBP, MCTP1, MDM2, MEF2C, MFNG, MIMS1, MIS12, MKI67, MON1B, MRFAP1L1, MRPL20, MRPL33, MRPL36, MRPL37, MRPL42, MRPL51, MRPL55, MRPL57, MRPS16, MRPS18A, MRPS2, MRPS25, MRPS26, MRPS27, MRPS35, MRPS6, MSMO1, MTFP1, MTIF3, MVD, MYDGF, MYO5A, MYO7B, MZB1, MZT1, NAPRT, NARF, NBN, NBPF15, NCAM1, NCOR1, NDUFA1, NDUFA11, NDUFA2, NDUFA5, NDUFA7, NDUFA9, NDUFAF4, NDUFB1, NDUFB2, NDUFB3, NDUFB4, NDUFB5, NDUFC1, NDUFC2, NDUFS5, NEDD1, NFATC2IP, NIP7, NMD3, NME1, NOL11, NOL8, NOLC1, NPIPA7, NPIPB5, NRG1, NSL1, NTPCR, NUCB2, NUDT5, NUFIP2, NUP210, NUP50, NUSAP1, NXPE3, OCIAD2, ORAI2, OXCT1, PACSIN1, PALM2AKAP2, PAPSS1, PARP8, PCBD1, PDE6G, PECAM1, PET100, PFKP, PHF12, PITHD1, PLA1A, PLCXD1, PLD3, PLEKHA3, PLXNC1, PMEPA1, PNP, POLD2, POMP, PPA1, PPP1R12A, PPP3CA, PRAME, PRDX3, PRKDC, PRPS2, PRR7, PSAP, PSTPIP1, PTAR1, PTPRCAP, PTPRE, PUS7L, PVRIG, PXDN, RABL6, RAD23A, RAD51AP1, RAG1, RALY, RASGRP1, RBM25, RBM34, RBM41, RBMS1, RDH12, REN, RFT1, RFWD3, RFX5, RNASEH2A, RNASEH2C, RNF125, RNF187, RNH1, ROBO1, RPAIN, RPS19BP1, RPS26, RRP1B, RRP7A, RSL1D1, RSL24D1, RYBP, S100A10, S100A6, SC5D, SCD, SCGB3A1, SDHAF3, SDHD, SELENOH, SELENOW, SELL, SERPINB8, SERPINB9, SH2D1A, SHISA2, SIRPD, SIT1, SIVA1, SKA2, SLC19A2, SLC25A10, SLC25A15, SLC25A38, SLC25A6, SLC35E1, SLIRP, SMC1A, SNRPC, SNRPN, SORL1, SOX4, SPIDR, SPIN4, SPN, SQLE, SRP14, SRP9, SRSF1, SSR4, STAU1, SUMF2, SURF2, SUV39H2, SYCP2, SYNJ2BP-COX16, TAL1, TAPBP, TBCA, TBCD, TCEAL9, TCF7, TESPA1, TFAM, TFB2M, TFDP2, TGOLN2, THAP5, THYN1, TIAM1, TIGAR, TIMCC, TIMMDC1, TLR10, TM7SF3, TMBIM4, TMBIM6, TMEM106B, TMEM106C, TMEM126A, TMEM14B, TMEM35B, TMEM69, TMEM97, TMSB10, TMX1, TNRC6B, TOMM5, TOX, TP53I11, TPI1, TRAT1, TRIM38, TRIM9, TROAP, TRPS1, TSC2, TSNAX, TSPAN7, TSPYL4, TSTD1, TTC33, TTF1, TTI2, TUBA4A, TVP23C, TXN, TXN2, TXNDC17, TXNRD1, TYW3, UBE2T, UBE2V1, UBQLN2, UHRF1, UNC119B, UNG, UPK3BL1, UQCRH, UQCRQ, URGCP-MRPS24, URM1, USP22, USP34, USP44, VARS2, VIM, VSIG1, WDR18, WDR76, XRCC5, XRCC6, YES1, ZAP70, ZBED4, ZCWPW2, ZKSCAN1, ZMYND11, ZNF107, ZNF16, ZNF22, ZNF3, ZNF337, ZNF512, ZNF518B, ZNF584, ZNF587, ZNF714, ZNF761, ZNF766, ZNF793, ZNF84, ZNF875, ZNG1E, ZNHIT3, ZWILCH, ZWINT

Column: 12943_2014_285_MOESM4_ESM.doc-0-Genes
Genes (10): BCL11B, BCL2, CXCR4, GAPDH, GATA3, KLF4, NOTCH1, TCF7, TNFSF10, TP53
